Paper: PMC10213105
Source: Rummagene, which extracts columns of genes from supplementary tables. Genes are given as human symbols even where the study used another organism, and not in the table's order.

Column: main.nxml--Gene
Caption: disorder and 1 SNV associated with a disorder causing both AD and AR phenotypes (**Table 6**)  Seven Missense and Splice Site Variants Located in Known Ocular Disease Genes Associated with AD Ocular Disorders According to OMIMABCB6PROM1P4HA2GCNT2AGBL1TGIF1CRYBA1
Genes (7): GCNT2 PROM1 ABCB6 CRYBA1 P4HA2 TGIF1 AGBL1
